Source: Rummagene, which extracts columns of genes from supplementary tables. Genes are given as human symbols even where the study used another organism, and not in the table's order.

Genes (12): SOD3, PKLR, GPX1, SLC6A4, GCK, FOXN3, DNAJA1, HOXB3, HAX1, TFDP1, CYP1A1, POLR1E
Column: v1.xml-Table_1-Gene

Genes (15): MAP3K6, GABRG1, APP, VAMP5, PF4, MTERF4, LEP, CAPN2, RUNX1, RUNX3, HIF3A, LONP1, HPCAL1, MRPS25, ETFA
Column: v1.xml-Table_2-Gene

Paper: PMC4501025
